Paper: PMC11839463
Source: Rummagene, which extracts columns of genes from supplementary tables. Genes are given as human symbols even where the study used another organism, and not in the table's order.

Column: 43587_2024_760_MOESM3_ESM.xlsx-Supplementary_Table_12-Supplementary_Table_12_Association_testing_of_familial_Parkinson_s_disease_related_genes_in_Discovery_dataset; 43587_2024_760_MOESM3_ESM.xlsx-Supplementary_Table_12-Unnamed_1
Genes (31): LRRK2 UCHL1 PINK1 PRKN DCTN1 GBA1 FBXO7 VPS13C RAB32 GIGYF2 EIF4G1 SNCA PARK7 HTRA2 DNAJC13 CHCHD2 POLG RAB39B SYNJ1 WDR45 VPS35 GLA ATP13A2 ATP6AP2 LRP10 MECP2 DNAJC6 PGK1 C19orf12 PLA2G6 TMEM230

Column: 43587_2024_760_MOESM3_ESM.xlsx-Supplementary_Table_12-Unnamed_2
Genes (16): PINK1 VPS13C VPS35 LRRK2 PARK7 EIF4G1 FBXO7 DNAJC6 UCHL1 PRKN HTRA2 SNCA SYNJ1 GIGYF2 PLA2G6 ATP13A2

Column: 43587_2024_760_MOESM3_ESM.xlsx-Supplementary_Table_14-Unnamed_1
Genes (8): B3GNT3 STK38L OR1G1 TUBA1B AUNIP CAPN10 ADH5 TREML1

Column: 43587_2024_760_MOESM3_ESM.xlsx-Supplementary_Table_15-Supplementary_Table_15_Association_testing_of_lysosomal_storage_disease_related_genes_in_Discovery_dataset; 43587_2024_760_MOESM3_ESM.xlsx-Supplementary_Table_15-Unnamed_1
Genes (86): ARSB LAMP3 RAB27A SUMF1 HSPA5 GNPTAB CTSK AGA ST3GAL5 IDUA GALNS SMPD1 SGSH NEU1 GUSB FUCA1 HPS5 MAN2B1 HPS1 ATP13A2 CLN6 SLC17A5 HPS4 UCHL1 MCOLN1 GM2A TMEM175 NPC1 DTNBP1 CLN3 CTSF GLB1 NPC2 MFSD8 BECN1 BLOC1S6 GLA ASAH1 DNAJC13 CLN5 TPP1 CTSA ACP2 AP3D1 NEDD4 CTNS HSPA8 HEXA MYO5A GRN VPS41 HYAL1 AP3B1 BLOC1S3 HSPA1A NAGLU HSPA6 LYST GNS HPS6 IDS HSPA2 LIPA VPS16 HPS3 VPS13C CLN8 GNPTG HGSNAT GALC PSAP ARSA NAGA KCTD7 LAMP1 PPT1 LAMP2 MANBA DNAJC5 GAA HEXB GBA1 CTSD GNE HSPA1L SCARB2

Column: 43587_2024_760_MOESM3_ESM.xlsx-Supplementary_Table_19-Supplementary_Table_19_Protein_truncating_rare_variants_from_the_Discovery_dataset
Genes (17): QRICH2 ANGPTL7 OPN4 SLC4A11 SYT17 MAP1A GBA1 C10orf88 SIRAL2 LMAN1 CCDC121 RESF1 PLEKHA8 ABCC6 SCN9A ZFYVE16 MRPL45
